Paper: PMC9697576
Source: Rummagene, which extracts columns of genes from supplementary tables. Genes are given as human symbols even where the study used another organism, and not in the table's order.

Column: DataSheet1.docx-0-genes
Caption: Click here for additional data file
Genes (254): CHPF, B4GALT1, DDOST, GXYLT1, GALNT12, MGAT1, MGAT4D, ALG12, MUC2, TMTC1, PYGB, B4GALT6, B4GALNT1, MUC4, MUC6, FKRP, TUSC3, RPN2, GCNT4, B3GAT1, ST6GAL2, GALNT1, MFNG, SLC39A8, CHPF2, MAGT1, ST6GALNAC6, ALG8, OST4, B4GALNT2, GALNT2, UGGT2, MGAT2, GFPT2, MUC20, B3GALT2, SRD5A3, ST6GALNAC2, POMT2, FUT7, B3GNT9, GLT8D1, VEGFB, ALG3, B4GALT4, ASGR1, ALG5, IL15, ALG6, B4GALNT4, B4GAT1, FUT8, FUT2, ST8SIA4, POGLUT2, ENTPD5, PYGL, GCNT3, MUC3A, GALNT18, TMTC3, C1GALT1C1L, PLOD3, GYS2, GALNT9, SLC35H1, MUC15, GYS1, FUT6, ST3GAL4, A4GNT, XYLT2, TMEM258, MUC13, MUC16, DPM2, GLT1D1, ST6GALNAC4, MGAT5, MUC19, B3GNT2, DPM3, MOGS, B3GAT2, POFUT2, MUC12, EXTL3, B3GNT3, B3GALNT2, NUS1, PIGB, ALG10B, MUC7, PIGA, MUC5AC, RPN1, POFUT3, OSTC, EXTL2, ST3GAL5, GALNT6, B4GALNT3, ST3GAL2, FUT9, DHDDS, GALNT3, COLGALT2, ST3GAL1, LARGE1, B3GNT8, ST8SIA1, EXT2, LMAN1, B4GALT2, GFPT1, DERL3, POFUT4, PYGM, GCNT7, UGCG, XXYLT1, GALNT13, TMTC2, STT3B, HAS3, ALG13, GALNT16, ST6GALNAC1, HAS2, CHST4, B3GNT4, MVD, RXYLT1, GALNT11, LFNG, B3GNT5, POMGNT2, MUCL1, DAD1, PGM3, GALNT15, NUDT14, FUT1, TRAK2, ST3GAL3, PMM2, DPM1, FKTN, ALG1L2, TET3, CHSY3, GLT8D2, SLC35C1, MGAT3, MPDU1, B4GALT5, POGLUT3, ALG10, GCNT1, MUC1, B3GNT6, STT3A, LARGE2, FUT3, B3GALT5, GALNTL6, TET1, QTGAL, POMGNT1, POFUT1, C1GALT1, GBGT1, GALNT8, GXYLT2, ALG11, RFT1, OGA, ALG1, QTMAN, HAS1, GYG2, GCNT2, ST3GAL6, ST6GALNAC5, GALNT5, CRPPA, B3GALT4, DOLK, PMM1, PIGZ, COLGALT1, EXTL1, TET2, CHSY1, GAL3ST1, ASGR2, ST8SIA3, B3GNT7, OGT, ALG2, POMK, GALNT10, MGAT4A, MCFD2, B3GLCT, GALNT14, PIGM, TRAK1, XYLT1, ST6GAL1, B3GALNT1, EXT1, UGGT1, PIGV, RFNG, ST8SIA6, MAN1C1, ST6GALNAC3, B3GALT6, MGAT4C, A4GALT, GALNT4, MUC17, DOLPP1, ST8SIA2, POGLUT1, SDF2L1, B3GALT1, ALG14, B3GAT3, B4GALT3, KRTCAP2, ALG9, CSGALNACT1, FUT4, B4GALT7, MUC5B, DPAGT1, MGAT5B, MGAT4B, C1GALT1C1, POMT1, EOGT, GYG1, GORASP1, CSGALNACT2, MUC21, TMTC4, ST8SIA5, UBE2J1, FUT5, TMEM165, ABO, GALNT7

Column: DataSheet1.docx-1-gene
Caption: Click here for additional data file
Genes (74): CA9, TNFRSF11B, TFF2, TREM1, C3orf80, EPO, WNT2, PFKFB3, GLP2R, CHST4, FRAS1, NPTX2, ILDR1, SLCO4C1, MMP7, SLC6A19, CREB3L1, PKP3, CXCL5, B3GALT5, CYP26B1, SSTR2, FHOD3, ITGB6, MBOAT4, TRIM54, MEP1A, KCNJ16, PTGS1, TINAG, CTAG2, CYP7A1, LAMA1, CLEC5A, CLEC2L, PLEKHB1, C10orf90, MYH11, TPBG, FXYD2, TMPRSS4, EPHB3, EVC, POF1B, PRSS16, SNCA, CXCL1, MUC6, PNMA2, FCHO1, EFNA5, SAMD12, LAMP5, NRG3, CHGA, CHRDL1, MBOAT2, C3orf52, AKR1B15, HTRA3, MMP16, CERCAM, CXCL8, GJB3, CXCL6, C6, SERPINE1, IL20RA, TUSC3, MAGEA6, VEPH1, GULP1, SGPP2, IL1B
